Gene lists read by software from the paper's tables and supplementary files (Rummagene). Names were converted to human gene symbols, whatever the organism studied; row order is not kept.

Genes (9): AOX1, CYGB, NOS2, PDLIM1, PNKP, PTGS2, PXDN, SELENOP, SRXN1
Column: v1.xml-Table_1-Gene_Symbol

Paper: PMC3021188
